Paper: PMC2650415 (part 3 of 3)
Source: Rummagene, which extracts columns of genes from supplementary tables. Genes are given as human symbols even where the study used another organism, and not in the table's order.

Column: pone.0004687.s008.xls-EP156T-H3K27me3
Genes (2480): A1CF, A2M, ABCA13, ABCA3, ABCA8, ABCB4, ABCB5, ABCC11, ABCC12, ABCC8, ABCG4, ABCG5, ABCG8, ABHD16B, ABI3, ABI3BP, ABLIM2, ABO, ACAA2, ACADL, ACE, ACE2, ACOT12, ACOXL, ACP4, ACR, ACSBG1, ACSL6, ACTA1, ACTL8, ACTN2, ACTN3, ACVR1C, ACVRL1, ACYP2, ADA2, ADAD1, ADAM11, ADAM23, ADAM33, ADAMTS10, ADAMTS12, ADAMTS14, ADAMTS16, ADAMTS18, ADAMTS19, ADAMTSL2, ADAMTSL3, ADAP2, ADARB2, ADCK2, ADCY1, ADCY10, ADCY2, ADCY4, ADCY5, ADCY8, ADCYAP1R1, ADD2, ADGRA1, ADGRA2, ADGRB1, ADGRE1, ADGRG1, ADGRG7, ADGRL1, ADH4, ADH7, ADORA1, ADORA2A, ADRA1A, ADRA2A, ADRB3, ADTRP, AEBP1, AFF2, AFF3, AFM, AFP, AGER, AGMAT, AGT, AGTR1, AGXT, AHSG, AHSP, AIF1, AIPL1, AIRE, AJAP1, AKAP6, AKAP7, ALAS2, ALDH1A1, ALDH3B1, ALDH3B2, ALDOB, ALK, ALKAL1, ALLC, ALOX15, ALOX5, ALPI, ALPL, ALX3, AMHR2, AMN, AMPD1, AMPH, AMZ1, AMZ2, ANGEL2, ANGPT4, ANGPTL2, ANK1, ANKRD33, ANKRD7, ANO2, ANO3, ANO4, AOC3, AOX1, APBA1, APBA2, APBB1, APBB1IP, APCDD1, APCS, APLN, APLNR, APLP1, APOB, APOBEC1, APOBEC3A, APOC4, APOL3, APOL5, AQP1, AQP12A, AQP4, AQP6, AQP7, AQP8, ARC, ARHGAP15, ARHGAP20, ARHGAP24, ARHGAP32, ARHGAP6, ARHGDIG, ARHGEF15, ARHGEF25, ARMC3, ARNT2, ARPP21, ARR3, ARRB1, ART1, ART5, ARX, ASB10, ASB11, ASB12, ASB4, ASB5, ASB9, ASCL1, ASCL3, ASIC2, ASIC3, ASIC4, ASIC5, ASPHD1, ASPN, ASTL, ATCAY, ATOH1, ATP11C, ATP13A4, ATP1A3, ATP1B4, ATP2B3, ATP4A, ATP4B, ATP6V0A4, ATP6V1B1, ATP6V1C2, ATP8A2, AVP, AVPR1A, AVPR1B, AVPR2, B3GALT5, B3GAT1, B4GALNT2, BAIAP2L2, BAIAP3, BAMBI, BARHL1, BARX1, BCAN, BCHE, BCL9, BCO1, BEND2, BEND4, BEND5, BEND7, BEX1, BEX5, BFSP2, BHLHA15, BHLHE22, BHLHE23, BID, BIRC3, BIRC7, BMP10, BMP3, BMP5, BMP7, BMP8A, BMX, BNC2, BPIFA1, BPIFA3, BPIFB1, BPIFB2, BPIFB3, BPIFB4, BPIFB6, BPIFC, BRINP2, BRINP3, BRSK2, BTG4, BTLA, BTN1A1, BTNL2, BTNL3, BTNL9, C10orf90, C11orf16, C14orf39, C19orf33, C1GALT1, C1QA, C1QB, C1QL1, C1QL2, C1QL3, C1QTNF2, C1QTNF4, C1QTNF7, C1R, C3AR1, C4BPA, C4BPB, C6orf118, C7orf33, C8A, C8orf34, CA2, CA4, CA7, CA8, CABCOCO1, CABP2, CABP5, CABP7, CACHD1, CACNA1A, CACNA1B, CACNA1D, CACNA1E, CACNA1F, CACNA1H, CACNA1S, CACNA2D1, CACNA2D2, CACNA2D3, CACNA2D4, CACNG5, CACNG6, CACNG7, CACNG8, CADPS, CALB2, CALCA, CALCB, CALCRL, CALML6, CALY, CAMK4, CAMKV, CAPN13, CAPN5, CAPN6, CAPN9, CAPSL, CARD14, CARMIL2, CARMIL3, CASP14, CASP5, CASP6, CASQ1, CASR, CATSPER3, CATSPERT, CBFA2T3, CBLN2, CCDC172, CCDC177, CCDC181, CCDC185, CCDC3, CCDC63, CCIN, CCK, CCKAR, CCL1, CCL15, CCL16, CCL17, CCL18, CCL23, CCL25, CCL4, CCL7, CCM2L, CCN4, CCN5, CCR3, CCR7, CCT6A, CD1A, CD1B, CD1C, CD200R1, CD207, CD22, CD24, CD300A, CD300C, CD300LB, CD300LF, CD300LG, CD33, CD34, CD36, CD37, CD38, CD3E, CD4, CD40LG, CD48, CD5L, CD6, CD69, CD7, CD72, CD79B, CD84, CD8A, CDH11, CDH16, CDH18, CDH19, CDH20, CDH22, CDH23, CDH8, CDHR1, CDK5R2, CDKN1C, CDO1, CDX1, CDX2, CDX4, CDYL2, CEACAM19, CEACAM21, CEACAM3, CEACAM4, CEACAM5, CEACAM6, CEACAM7, CEACAM8, CELF3, CELF5, CELF6, CEP112, CERS4, CETN1, CFAP107, CFAP45, CFAP47, CFC1, CFTR, CGA, CGREF1, CHAT, CHD5, CHDH, CHGA, CHGB, CHIT1, CHL1, CHN2, CHRD, CHRDL1, CHRDL2, CHRM1, CHRM2, CHRNA1, CHRNA2, CHRNA3, CHRNA4, CHRNB4, CHST1, CHST10, CHST13, CHST8, CIDEA, CITED1, CKM, CLCN4, CLCNKB, CLDN10, CLDN11, CLDN15, CLDN17, CLDN18, CLDN3, CLEC10A, CLEC11A, CLEC1A, CLEC1B, CLEC2D, CLEC4E, CLEC4F, CLEC4G, CLEC4M, CLEC7A, CLGN, CLIC2, CLIC5, CLIC6, CLSTN2, CLU, CLUL1, CLXN, CMA1, CMTM5, CNBD1, CNDP1, CNFN, CNGA1, CNGB3, CNIH2, CNMD, CNN1, CNRIP1, CNST, CNTFR, CNTN1, CNTN2, CNTN6, CNTNAP2, COBL, COCH, COL10A1, COL11A2, COL18A1, COL19A1, COL1A2, COL20A1, COL21A1, COL24A1, COL25A1, COL26A1, COL3A1, COL5A1, COL5A3, COL6A3, COL9A1, COLEC10, COLGALT2, COLQ, COMP, CORO7, COX4I2, COX7A1, COX7B2, CP, CPA1, CPA3, CPAMD8, CPLX1, CPLX2, CPLX3, CPLX4, CPN1, CPNE4, CPNE5, CPNE6, CPNE9, CPO, CPT1C, CPVL, CPXM2, CPZ, CR2, CRAT, CRB1, CRB2, CRBN, CREB3L1, CREB3L3, CRHBP, CRHR1, CRHR2, CRIPTO, CRISP2, CRISP3, CRISPLD2, CRLF1, CRMP1, CRNN, CRP, CRTAC1, CRTAP, CRX, CRYAB, CRYBB2, CRYBB3, CRYGN, CRYM, CSF1R, CSF2RA, CSF2RB, CSF3R, CSK, CSMD2, CSMD3, CSN1S1, CSN2, CSN3, CSNK1A1L, CSNK1G2, CSPG5, CSRP3, CST9, CST9L, CT55, CTAG2, CTCFL, CTLA4, CTNNA2, CTNNA3, CTNND2, CTRB1, CTRC, CTTNBP2, CX3CR1, CXCL11, CXCL12, CXCL13, CXCL14, CXCL5, CXCL9, CXCR5, CYGB, CYP11A1, CYP11B1, CYP11B2, CYP19A1, CYP27A1, CYP2A13, CYP2A6, CYP2A7, CYP2E1, CYP2F1, CYP2W1, CYP3A43, CYP4F11, CYP4F2, CYP4F8, CYP7B1, CYP8B1, CYTIP, CYTL1, CYYR1, DAAM2, DACH2, DACT2, DAPK2, DAW1, DAZ2, DBH, DBX2, DCANP1, DCC, DCD, DCHS1, DCN, DCSTAMP, DCT, DDAH2, DDC, DDI2, DDIT4L, DDR2, DDX25, DDX4, DEFA4, DEFA5, DEFA6, DEFB123, DEFB125, DEFB126, DEFB127, DEFB129, DENND1C, DENND4C, DFFB, DGKG, DGKI, DHH, DIAPH3, DIO2, DIO3, DIP2C, DIPK2B, DIRAS1, DIRAS2, DKK2, DKK4, DLEU7, DLG3, DLG5, DLGAP1, DLK1, DLX5, DLX6, DMBX1, DMRT1, DMRT2, DMRTB1, DMRTC2, DNAH17, DNAH5, DNAI1, DNAI2, DNAJB8, DNAJC18, DNAJC5G, DNASE1, DNER, DNMT3L, DNTT, DOCK11, DOCK2, DOCK8, DPEP1, DPP4, DPPA4, DPYS, DPYSL5, DRAXIN, DRC11, DRD1, DRD3, DSCAML1, DTNA, DTX1, DUOX2, DUSP15, DUSP21, DUSP9, DYDC1, DYNAP, DYNC1I1, DYRK4, E2F1, ECEL1, ECHS1, EDA2R, EDDM3A, EDDM3B, EDIL3, EDN2, EDN3, EDNRB, EEF1A2, EFNA2, EGFL6, EGFL7, EGR4, EIF4E3, ELAVL3, ELAVL4, ELMO1, ELN, ELOA2, ELOVL3, EMCN, EMILIN2, EMILIN3, EML3, EMX1, EN2, ENDOG, ENPP2, ENPP4, ENPP5, ENPP6, ENTPD1, EPB41L1, EPDR1, EPG5, EPHA10, EPHA8, EPHB1, EPHB6, EPHX3, EPO, EPPIN, EPX, EQTN, ERCC6L2, ERN2, ESM1, ESPN, ESR2, ESYT3, EVX1, EYA1, EYA4, F10, F11, F13A1, F5, F7, F9, FABP1, FABP7, FADS6, FAM107A, FAM163A, FAM181A, FAM20A, FAM222A, FAM3A, FAM3B, FAM3D, FAM43B, FAM78A, FAM9A, FAM9B, FAM9C, FANCE, FASLG, FATE1, FBN3, FBP1, FBP2, FBXO24, FBXO27, FBXO39, FCER1A, FCER2, FCGBP, FCGR2A, FCGR3A, FCGRT, FCHO1, FCRL1, FCRL2, FCRL3, FCRL4, FCRL5, FEM1A, FES, FEV, FGA, FGD4, FGD5, FGF12, FGF13, FGF18, FGF19, FGF20, FGF23, FGF3, FGF4, FGF8, FGFR3, FGFR4, FGG, FGL2, FHL5, FILIP1, FLNC, FLRT1, FLT1, FLT3, FLT4, FMO1, FMO2, FMO3, FNDC1, FNDC5, FOXA3, FOXC2, FOXE3, FOXF2, FOXI1, FOXN1, FOXP3, FOXS1, FPR3, FRMD1, FRMD4A, FRRS1L, FRZB, FSCN2, FSD1, FSIP2, FSTL4, FTCD, FUOM, FUT3, FUT6, FUT9, FXYD2, FXYD6, FXYD7, G6PC2, GABRA2, GABRA3, GABRA4, GABRA5, GABRA6, GABRB1, GABRB3, GABRD, GABRP, GABRQ, GABRR1, GAD2, GAL, GALNT1, GALNT14, GALNT15, GALNT16, GALNT8, GALP, GALR1, GALR2, GALR3, GAP43, GARIN3, GARIN4, GARIN6, GAS2, GAS7, GATA1, GATA4, GATA5, GATM, GBA3, GCG, GCHFR, GCK, GCM1, GCSAML, GDAP1L1, GDF10, GDF2, GDF3, GDF6, GDPD2, GFPT2, GFRA1, GFRA2, GFRA3, GFRA4, GGT1, GH1, GH2, GHRH, GHRHR, GHSR, GIMAP1, GIMAP5, GIMAP7, GIMAP8, GIP, GIPC2, GIPC3, GJA10, GJA3, GJA5, GJD4, GJE1, GLIS1, GLP1R, GLP2R, GLRA1, GLYAT, GML, GNAO1, GNAT1, GNAZ, GNB3, GNE, GNG13, GNG2, GNG4, GNG7, GNG8, GNGT2, GNRH1, GON7, GP5, GPC5, GPHB5, GPM6A, GPR101, GPR119, GPR142, GPR150, GPR156, GPR158, GPR162, GPR17, GPR173, GPR174, GPR18, GPR183, GPR22, GPR26, GPR27, GPR35, GPR37, GPR37L1, GPR42, GPR50, GPR55, GPR6, GPR62, GPR63, GPR78, GPR82, GPR83, GPR88, GPRASP2, GPRC5C, GPRC5D, GPRC6A, GPSM1, GPX3, GPX5, GRID1, GRIK1, GRIK2, GRIK3, GRIK4, GRIK5, GRIN1, GRIN2A, GRIN2C, GRIN2D, GRIN3A, GRIN3B, GRK1, GRK3, GRM1, GRM2, GRM3, GRM4, GRM7, GRM8, GRP, GRTP1, GSC2, GSTA5, GSTM1, GSTT4, GSX2, GUCY1A2, GUCY2C, GUCY2D, GUCY2F, GYG1, GYG2, GYPC, GYS2, GZMK, H2AC25, H2BC26, H3-4, HABP2, HAMP, HAND2, HAO1, HAO2, HAPLN2, HAPLN4, HAS1, HBA1, HBA2, HBM, HCN1, HCN2, HCN4, HCRTR2, HDC, HENMT1, HEPH, HEYL, HHIPL1, HIF3A, HIPK3, HJV, HLA-C, HLA-DMB, HLA-DOA, HLA-DPA1, HLA-DPB1, HLA-DQA2, HLA-DQB2, HLA-DRA, HMGCLL1, HNF4A, HORMAD1, HOXB1, HOXB13, HOXC11, HOXC12, HOXC4, HOXC5, HOXD10, HOXD11, HOXD13, HOXD3, HOXD9, HPCA, HPN, HRH2, HRH3, HS6ST3, HSD17B6, HSD3B2, HSFY2, HSPA12B, HSPA2, HSPA6, HSPBAP1, HTR1A, HTR1E, HTR2A, HTR3A, HTR3B, HTR3C, HTR5A, HTR6, HTRA3, HUNK, HYLS1, ICOSLG, IFNA14, IFNA2, IFNA5, IFNA6, IFNA8, IFNB1, IFNG, IFNL1, IFNL2, IFNL3, IFNW1, IGDCC3, IGDCC4, IGF1, IGF2, IGFBP1, IGFBP4, IGLL1, IGSF1, IGSF10, IGSF11, IGSF6, IL10, IL10RA, IL12RB2, IL13, IL13RA2, IL16, IL17C, IL17F, IL17RB, IL18RAP, IL1R2, IL1RAPL1, IL20, IL23A, IL27, IL2RA, IL32, IL33R, IL36B, IL36R, IL5, IL5RA, IL7R, IMPG1, INHBB, INS, INSM1, INSRR, IQGAP2, IRX1, IRX6, ISLR, ITGA11, ITGA7, ITGA8, ITGA9, ITGAM, ITGAX, ITGB1BP1, ITGB1BP2, ITIH1, ITIH2, ITIH3, ITIH4, ITIH5, ITK, ITPKA, IVL, JAG2, JAM3, JAML, JPH3, KALRN, KANSL1, KATNAL2, KCNA10, KCNA2, KCNA7, KCNAB2, KCNB1, KCNB2, KCNC1, KCNC2, KCND3, KCNE1, KCNG4, KCNH1, KCNH4, KCNH5, KCNH6, KCNH7, KCNH8, KCNIP1, KCNIP4, KCNJ1, KCNJ10, KCNJ13, KCNJ14, KCNJ3, KCNJ4, KCNJ6, KCNJ8, KCNJ9, KCNK10, KCNK12, KCNK13, KCNK16, KCNK17, KCNK18, KCNK3, KCNK4, KCNK5, KCNK9, KCNMB1, KCNMB2, KCNMB3, KCNN1, KCNN3, KCNQ1, KCNQ2, KCNQ3, KCNQ4, KCNRG, KCNS1, KCNS2, KCNT1, KCNV1, KCTD18, KCTD4, KERA, KIF17, KIF19, KIF1A, KIF25, KIF5A, KIRREL2, KIRREL3, KL, KLHDC7A, KLHL1, KLHL14, KLHL6, KLK1, KLK11, KLK12, KLK14, KLK15, KLK2, KLK3, KLK4, KLK7, KLRD1, KLRF1, KRT12, KRT13, KRT17, KRT24, KRT4, KRTAP10-10, KRTAP13-1, KRTAP13-3, KRTAP13-4, KRTAP15-1, KRTAP17-1, KRTAP19-1, KRTAP5-9, KRTAP9-3, KRTAP9-4, KRTDAP, KY, L1CAM, LACRT, LAIR2, LALBA, LAMA2, LAMC3, LARGE1, LAT2, LBP, LBX1, LCE1A, LCE1D, LCE2A, LCE2B, LCE2D, LCE3A, LCE3B, LCN1, LCN15, LCN2, LCN6, LCP2, LDB2, LDLRAD4, LEMD1, LENG1, LGALS12, LGALS13, LGALS14, LGI2, LGI3, LGI4, LGR5, LGR6, LGSN, LHCGR, LHFPL2, LHFPL3, LHX3, LHX5, LILRA3, LILRA4, LILRA5, LILRB2, LILRB3, LILRB5, LIM2, LIMS2, LIN28A, LIN28B, LIPH, LIX1, LMAN1L, LMNTD2, LMO2, LMOD1, LMOD3, LMX1A, LMX1B, LONRF1, LONRF2, LONRF3, LOXHD1, LOXL3, LOXL4, LPAR4, LPL, LPO, LRCH2, LRFN2, LRFN5, LRIG1, LRIT1, LRMDA, LRP1B, LRP3, LRRC15, LRRC18, LRRC19, LRRC3, LRRC32, LRRC36, LRRC55, LRRC7, LRRC71, LRRC75A, LRRN3, LRRTM1, LRRTM3, LRTM1, LSAMP, LSP1, LTA, LTF, LTK, LY6H, LY6K, LY86, LYPD4, LYZ, LYZL4, MAB21L2, MACF1, MADCAM1, MAEL, MAFA, MAG, MAGEA10, MAGEA11, MAGEA12, MAGEB10, MAGEB18, MAGEB2, MAGEB3, MAGEB4, MAGEC3, MAK, MAL, MAN1C1, MAP1A, MAP3K12, MAP6, MAPK10, MARCHF1, MARCO, MASP1, MASP2, MAST1, MATK, MATN3, MAU2, MBD3L1, MBNL3, MC1R, MC2R, MCAM, MCF2, MCF2L, MCTP1, MCTP2, MED12L, MEFV, MEGF10, MEOX1, MEOX2, MEP1A, MESP1, METTL27, MFRP, MGAT3, MGAT5, MIA2, MICAL2, MID2, MIP, MKRN3, MLC1, MLN, MLXIPL, MMD2, MMP12, MMP16, MMP21, MMP3, MMP9, MMRN1, MOBP, MOGAT3, MOS, MPL, MPO, MPP2, MRAP, MRGPRD, MRGPRF, MRGPRX1, MRGPRX2, MRPL54, MRTFB, MS4A1, MS4A12, MS4A4A, MS4A5, MS4A7, MSC, MSI1, MSMB, MSS51, MST1R, MT1B, MT1E, MT1G, MT1H, MT1M, MT3, MTARC1, MTNR1B, MUC4, MUC7, MUCL3, MUSTN1, MYBPH, MYCN, MYCT1, MYF5, MYF6, MYH11, MYH14, MYH2, MYH3, MYH6, MYH7, MYH7B, MYH8, MYLK2, MYO18B, MYO1A, MYO1F, MYOC, MYOD1, MYOM2, MYOM3, MYOT, MYOZ1, MYOZ2, MYRIP, MYT1, NAALAD2, NACC2, NANOG, NAPRT, NAT2, NAV2, NAV3, NBPF11, NCAM1, NCKAP1L, NCR2, NCS1, NDRG4, NDST1, NDST3, NDST4, NEB, NECAB1, NECAB2, NEFH, NEFL, NEK10, NELL1, NEUROD1, NEUROD2, NEUROD4, NEUROD6, NEUROG1, NEUROG3, NFAM1, NFATC2, NFE2L3, NGB, NHERF4, NHLH1, NHSL3, NIPBL, NKAIN4, NKD2, NKG7, NKX2-5, NKX6-1, NKX6-2, NLGN1, NLGN2, NME8, NMRK2, NMUR1, NNAT, NODAL, NOTCH4, NOVA1, NOVA2, NOX1, NOX4, NOX5, NPAS3, NPAS4, NPHS1, NPHS2, NPPA, NPPB, NPPC, NPR1, NPTX1, NPTX2, NPTXR, NPY, NPY2R, NPY5R, NR1H4, NR2E1, NR4A1, NR5A1, NRAP, NRN1, NRROS, NRXN2, NSMF, NT5C1A, NTF3, NTN1, NTRK1, NTRK3, NTS, NTSR1, NTSR2, NUDT14, NUP210, NUP37, NXPH1, NXPH2, OBP2A, OBP2B, OBSCN, OCA2, OGDHL, OIT3, OLFM2, OLFM3, OLFML3, OLIG3, ONECUT2, OPCML, OPLAH, OPN1LW, OPN1SW, OPRD1, OPRK1, OPRM1, OPTC, OR10A5, OR10H2, OR10J1, OR10J5, OR10P1, OR10R2, OR11G2, OR12D2, OR12D3, OR13D1, OR1A2, OR1C1, OR1G1, OR1L3, OR1N2, OR2B6, OR2C1, OR2F1, OR2H1, OR2L13, OR2S2, OR2T8, OR2W1, OR3A1, OR3A2, OR3A3, OR4D2, OR4K1, OR4K17, OR51B2, OR51B4, OR51D1, OR51E1, OR52K2, OR56B1, OR5A1, OR5AP2, OR5I1, OR5P2, OR5V1, OR6A2, OR6M1, OR6N1, OR7A10, OR7A17, OR7A5, OR7C2, OR8B8, OR8D1, OR8D2, OR8G1, OR8K3, OSBPL5, OTC, OTOF, OTOP1, OTOP2, OTOS, OTULINL, OXT, OXTR, P2RX1, P2RX2, P2RY14, PACSIN1, PADI2, PADI4, PAEP, PAGE4, PAGE5, PAK5, PALD1, PALM, PANX3, PAPOLB, PAQR6, PARVG, PATE1, PAX2, PAX3, PAX4, PAX5, PAX6, PAX7, PBOV1, PCDH15, PCDH17, PCDH20, PCDHB2, PCDHB9, PCK1, PCP4, PCSK1, PCSK1N, PCSK2, PCYT1B, PDC, PDCD1LG2, PDCD6, PDE10A, PDE1A, PDE1B, PDE1C, PDE2A, PDE4A, PDE4C, PDE6B, PDE8B, PDGFRA, PDHA2, PDK4, PDPN, PDYN, PDZD4, PDZD7, PDZRN4, PEG3, PELI3, PGBD5, PGK2, PGLYRP1, PGLYRP3, PGLYRP4, PGR, PHACTR1, PHACTR3, PHEX, PHF19, PHKG1, PHOSPHO1, PHOX2A, PHOX2B, PHYHIP, PI3, PIANP, PIEZO2, PIK3AP1, PIK3C2G, PIK3CD, PIK3R5, PIP, PIP5K1B, PIPOX, PITX2, PIWIL1, PKD1L2, PKD2L1, PKN1, PLA1A, PLA2G2A, PLA2G3, PLA2G4C, PLA2G4D, PLAAT1, PLAAT5, PLCB2, PLCL2, PLCXD3, PLD4, PLD5, PLEKHB1, PLEKHO1, PLN, PLP1, PLPP7, PLXNC1, PLXND1, PNLIP, PNLIPRP1, PNLIPRP2, PNMA2, PNMA6A, PNMT, PNPLA5, PODN, PODXL, PODXL2, POMC, PON1, POT1, POU2AF1, POU2F2, POU2F3, POU3F1, POU3F2, POU4F1, POU4F2, POU4F3, POU6F2, PPDPFL, PPEF1, PPIP5K2, PPP1R16B, PPP1R17, PPP1R1A, PPP1R1B, PPP2R2C, PPP3R2, PRAC1, PRAME, PRB3, PRDM11, PRDM12, PRDM13, PRDM14, PRDM7, PRELP, PREX1, PRG2, PRG3, PRH2, PRKACA, PRKACG, PRKAG3, PRKAR2B, PRKCB, PRKCD, PRKD3, PRL, PRLH, PRLR, PRM1, PRODH2, PROK1, PROK2, PROP1, PROZ, PRPH, PRRG3, PRRT2, PRRX2, PRSS1, PRSS21, PRSS33, PRSS35, PRSS36, PRSS50, PRTFDC1, PRTN3, PSD, PSD2, PSMA8, PTCHD1, PTCRA, PTER, PTF1A, PTGER1, PTGES, PTGIR, PTGIS, PTH, PTH2R, PTP4A3, PTPN5, PTPRH, PTPRN, PTPRN2, PTPRO, PTPRR, PTPRT, PVALB, PWWP3B, PXDNL, PXN, PYDC1, PYY, QDPR, QRFPR, R3HDML, RAB11FIP4, RAB40B, RAI2, RAMP3, RARRES2, RASGEF1A, RASGEF1C, RASGRF2, RASGRP2, RASL12, RAX, RBBP8NL, RBP4, RBP7, RBPMS2, RCAN2, RDH8, REG1B, REG4, RELN, REM1, REN, REPS2, RERG, RESP18, RET, RFLNA, RFPL2, RFPL3, RFX6, RGMA, RGR, RGS13, RGS18, RGS3, RGS6, RGS8, RGSL1, RHAG, RHO, RHOBTB3, RHOXF1, RIC3, RILP, RIMKLA, RIMS3, RIMS4, RIPOR2, RIPPLY2, RIT2, RNASE1, RNASE2, RNASE3, RNASE6, RNF112, RNF133, RNF148, RNF175, RNF182, RNF186, RNF25, ROBO3, ROPN1, ROPN1B, RORB, RORC, RPE65, RPGR, RPH3A, RPH3AL, RPRM, RPRML, RPS11, RPS6KL1, RRAD, RSAD2, RSPO1, RSPO2, RSPO3, RTL9, RTN1, RUNX3, RXRG, RYR1, RYR3, S100A4, S100A7, S100A8, S100G, SAA2, SACS, SALL2, SAMD11, SAMD14, SAMD3, SAMD7, SANBR, SARDH, SARM1, SCAMP5, SCARA3, SCARA5, SCARF2, SCGB1D1, SCGB1D2, SCGB2A1, SCGB2A2, SCGB3A1, SCML4, SCN11A, SCN1B, SCN3A, SCN4A, SCN7A, SCNN1B, SCNN1D, SCOC, SCP2D1, SCRG1, SCRT1, SCRT2, SCTR, SCUBE1, SCUBE2, SCUBE3, SDC3, SDK1, SDR16C5, SEC14L3, SELENOV, SELP, SEMA3E, SEMA4A, SEMA4C, SEMG1, SEMG2, SEPTIN5, SERPINA1, SERPINA12, SERPINA7, SERPING1, SEZ6, SEZ6L, SFRP1, SFRP2, SFRP4, SFRP5, SFTPC, SGCA, SGCD, SGK2, SGPP2, SH3GL2, SH3GL3, SHANK1, SHC3, SHD, SHE, SHH, SHOX2, SIGLEC10, SIGLEC12, SIGLEC5, SIGLEC6, SIGLEC7, SIGLEC8, SIGLEC9, SIM1, SIM2, SIPA1L3, SIX2, SIX3, SKA2, SLAMF1, SLAMF8, SLC10A4, SLC12A1, SLC12A5, SLC12A7, SLC15A3, SLC16A10, SLC16A12, SLC16A7, SLC16A8, SLC17A1, SLC17A4, SLC17A6, SLC17A8, SLC18A1, SLC18A3, SLC19A3, SLC1A2, SLC1A6, SLC22A12, SLC22A16, SLC22A6, SLC22A7, SLC22A8, SLC23A1, SLC24A2, SLC24A3, SLC24A4, SLC25A31, SLC26A1, SLC26A7, SLC26A9, SLC27A2, SLC27A3, SLC27A5, SLC27A6, SLC28A2, SLC2A3, SLC2A9, SLC30A10, SLC30A2, SLC30A3, SLC30A8, SLC32A1, SLC34A1, SLC34A3, SLC35F1, SLC36A2, SLC36A3, SLC38A3, SLC38A5, SLC39A12, SLC4A1, SLC4A10, SLC4A4, SLC4A7, SLC5A1, SLC5A10, SLC5A12, SLC5A2, SLC5A4, SLC5A5, SLC5A7, SLC5A8, SLC60A1, SLC66A3, SLC6A1, SLC6A13, SLC6A18, SLC6A19, SLC6A3, SLC6A5, SLC6A7, SLC7A10, SLC7A14, SLC7A2, SLC8A1, SLC8A2, SLC9A3, SLC9C2, SLCO2B1, SLIT1, SLIT2, SLITRK1, SLITRK2, SLITRK3, SLN, SLURP1, SMOC2, SMPD3, SMYD1, SNAI1, SNAP91, SNCAIP, SNCB, SNTB1, SNTG2, SOD3, SORCS2, SORCS3, SOST, SOX1, SOX14, SOX17, SPAG17, SPAM1, SPARCL1, SPATA12, SPATA20, SPATA3, SPATA9, SPATS1, SPDEF, SPIB, SPIRE2, SPMIP5, SPMIP6, SPO11, SPOCK2, SPON2, SPP2, SPPL2C, SPRR2D, SPTB, SPZ1, SRD5A2, SRSF10, SRSF12, SST, SSTR3, SSTR4, SSUH2, ST18, ST6GAL2, ST6GALNAC1, ST6GALNAC5, ST8SIA2, ST8SIA3, ST8SIA5, STAC2, STATH, STC1, STEAP4, STH, STK32C, STMN2, STMN4, STX1B, STXBP6, SULT1C2, SULT2A1, SULT4A1, SUN3, SUSD3, SV2C, SVOP, SYCE1, SYCP1, SYCP3, SYN2, SYNE1, SYNE3, SYNGR3, SYNM, SYNPR, SYT11, SYT13, SYT17, SYT2, SYT3, SYT6, SYTL5, TAAR2, TAAR5, TAAR6, TAAR8, TAAR9, TAC1, TAC3, TACR2, TACR3, TAFA4, TAGAP, TAGLN, TAL2, TAMALIN, TAS1R1, TAS1R2, TAS2R1, TAS2R10, TAS2R13, TAS2R14, TAS2R16, TAS2R40, TAS2R60, TAS2R7, TAS2R8, TAS2R9, TAT, TBATA, TBC1D20, TBC1D21, TBR1, TBX1, TBX10, TBX15, TBX20, TBX4, TBXA2R, TCEAL2, TCEAL3, TCEAL6, TCEAL7, TCF15, TCF21, TCL1A, TCP10L, TDRD10, TDRD5, TDRD9, TEC, TECTA, TEKT2, TEKT3, TENM1, TERT, TEX12, TEX13B, TEX15, TF, TFAP2D, TFAP2E, TFEC, TFF1, TFF2, TFF3, TFPI, TG, TGFBRAP1, TGM7, TH, THBS4, THOC2, THPO, THY1, TIGD3, TLR10, TLR7, TLR9, TLX1, TLX2, TM4SF20, TM4SF5, TM6SF2, TMC2, TMC5, TMCO2, TMCO5A, TMEFF2, TMEM100, TMEM108, TMEM119, TMEM121B, TMEM204, TMEM234, TMEM26, TMEM35A, TMEM37, TMEM61, TMEM74, TMEM74B, TMEM92, TMEM95, TMIE, TMOD1, TMPRSS11A, TMPRSS13, TMPRSS2, TMPRSS6, TMTC1, TNFAIP2, TNFRSF11B, TNFRSF13B, TNFRSF13C, TNFRSF14, TNFRSF1B, TNFRSF8, TNFRSF9, TNFSF8, TNIP3, TNMD, TNN, TNNI1, TNNI3K, TNNT1, TNNT2, TNNT3, TNP1, TNR, TNRC6C, TNS1, TNXB, TP53AIP1, TPD52L3, TPH1, TPO, TPRX1, TPSG1, TRAF1, TRARG1, TREML4, TRH, TRHDE, TRHR, TRIM17, TRIM2, TRIM31, TRIM36, TRIM40, TRIM42, TRIM54, TRIM60, TRMT9B, TRO, TRPA1, TRPC3, TRPC4, TRPC5, TRPC6, TRPC7, TRPM1, TRPM3, TRPM5, TRPM8, TRPV6, TSHB, TSPAN8, TSPEAR, TSPOAP1, TSPYL5, TTC9B, TTLL2, TTLL6, TTN, TTPA, TTYH1, TTYH2, TUB, TWIST1, TYR, UBASH3A, UBD, UBL4B, UCMA, UCN, UCN3, UCP1, UGT2A1, UGT3A1, UGT3A2, UGT8, UNC45B, UNC5A, UNC5C, UNC5D, UNC80, UNC93A, UNC93B1, UPB1, UPK1A, UPK2, UPK3A, USH1C, USP26, USP6, UTF1, UTS2R, VAX2, VCAM1, VENTX, VGF, VPREB1, VRTN, VSIG1, VSTM2L, VSTM4, VTN, VWF, WAS, WASHC5, WDR13, WDR17, WDR49, WDR64, WDR82, WFDC1, WFDC10A, WFDC10B, WFDC12, WFDC5, WFDC6, WFDC9, WFIKKN2, WIF1, WNK2, WNT1, WNT10B, WNT11, WNT3, WNT3A, WNT4, WNT5B, WNT6, WNT8B, WNT9B, WT1, XAGE5, XIRP1, XK, XPNPEP2, YBX2, ZACN, ZAN, ZBTB16, ZBTB7B, ZCCHC12, ZDHHC11, ZDHHC21, ZFHX4, ZIC1, ZIC4, ZIC5, ZMAT4, ZNF185, ZNF217, ZNF229, ZNF256, ZNF273, ZNF383, ZNF385D, ZNF423, ZNF451, ZNF467, ZNF488, ZNF574, ZNF660, ZNF678, ZNF80, ZNF92, ZNRF4, ZP2, ZPBP, ZPBP2, ZRANB1
